Paper: PMC8161465
Source: Rummagene, which extracts columns of genes from supplementary tables. Genes are given as human symbols even where the study used another organism, and not in the table's order.

Column: NIHMS1700549-supplement-3.xlsx-Custom_sub-library-Table_S2_MAGeCK_analysis_of_CRISPR_screens; NIHMS1700549-supplement-3.xlsx-Custom_sub-library-Unnamed_14; NIHMS1700549-supplement-3.xlsx-Custom_sub-library-Unnamed_16; NIHMS1700549-supplement-3.xlsx-Custom_sub-library-Unnamed_30
Caption: to identify candidate genes that satisfied moderate stringency cutoffs (false discovery rate [FDR] <0.25; **Table S2**)
Genes (475): TLK1, KRABD3, RPS13, RGS17, ZNF707, DCST1, SFI1, TRIB3, PNPLA3, GPR88, ARID3C, TPSD1, TEX13B, MRPL39, ERICH2, MAGED2, CNOT7, OXER1, OR2H1, GLRX, SKA2, TRIM21, APOL1, THAP11, MYH7, ZNF605, PLA2G7, SLC26A1, MAPK1IP1L, CFL2, CD53, CTXN1, COQ2, WDHD1, POMP, PPP1R14D, OPN5, PEX6, CLEC12A, NUP35, TRABD, ERBB3, B3GALNT1, PNMA1, TMEM200C, EPS15, SSX4, SPATA3, DNAH5, SPTLC3, TPD52L1, CRACR2A, VEGFA, CD40LG, MYO9B, CTSA, LRRC63, MYO1D, HAUS4, RUNDC3A, TP53, CNST, SLC47A2, L3MBTL2, PCGF6, GCFC2, FNIP2, WDR86, IPO8, PEG3, GATB, TRIM50, PRR20B, GLIPR1, PITPNC1, CFI, ICAM1, DENND6A, MFSD8, IVL, TPRG1, DPYD, PTPRN2, TPRX1, KRTAP6-3, FNBP4, FAM90A1, SLITRK2, DPP3, RAB19, SERINC2, CHD6, HS3ST1, NRK, CARS1, CA13, RHCG, MAP9, SLC9A5, SMN1, CXCL17, C5orf47, ATP10B, RARRES1, SCAMP3, SPSB1, ZNF277, CBX5, HDX, HNRNPD, CFTR, KRTAP10-10, TRIM10, FOXRED2, COPG1, BBS10, TRMT2B, VGLL1, RCE1, CACNB2, DIPK1C, FAP, RBP4, PSG5, PCDHB16, SUPV3L1, KRTAP2-3, PRM3, MRPL47, CDKN2B, GCLC, AKAIN1, TET2, CD180, IL3, NUDT11, KRT85, SNAI3, SLC38A12, MAP4K4, DOK2, ZNF518A, HOXC10, MRPS35, BCAP31, IGFL4, CHPF2, HLA-DRA, PHKA1, ACAP3, RGS9BP, RETSAT, PCDHA2, LCN12, SYAP1, CD5, CBX8, TMTC3, BBS12, NEXN, RPS23, RBFOX1, MRGPRD, RAB3D, TET3, ENTPD6, TNRC6A, SLA, TLCD2, MLH3, ABCD1, H4C4, DEFB113, OR52K1, ZNF783, LSM4, MCUB, UGT1A4, SCNM1, CENPB, ZBTB43, CYB561D2, IL9R, P4HA2, BARX2, FZD1, PRR30, SERPINA4, PAQR6, SUSD1, SOX7, PLSCR2, PELO, PALD1, ZBTB47, USP29, OR4C46, ARMCX3, PPWD1, SCRN1, CCNB2, PDE7B, SLC7A7, ITPA, BORA, NCAPD3, JARID2, KLHL18, CHIA, EWSR1, GHSR, ZNF641, LST1, PNKP, RNPEP, DUSP28, SLC5A2, PLEKHG3, ABI3, ZNF700, DNAH14, KCNIP2, SLCO2B1, PCSK4, ZIC1, FER1L5, CLBA1, TNFSF13, UAP1L1, CRIP2, CNPY4, ATAD5, CYP2F1, CES3, RXRA, DCAF1, AVIL, S1PR3, OR7C1, NRM, CAMLG, HACL2, NGEF, ZNF391, RBP3, KIF2C, SLC30A8, NFE2L3, SNRPB2, LETMD1, ZSWIM7, KBTBD13, DNAI7, DTX4, TMEM117, NPS, CPD, ANK3, UGT1A3, PKHD1, EPS8L1, HTR2C, TLCD3A, INTS3, NUCKS1, TAF1C, CCS, CIMIP4, PARVA, ADNP2, TAAR2, WDR5B, RBM46, ABI2, PALMD, APPL1, TCEAL1, JCHAIN, NXF1, PRKAB1, ZC3HAV1, ZFAND2A, CFAP300, PRRC2A, SIRPD, RNF170, BEX5, NPY5R, ZNF492, POTEI, SLC71A2, HMGN2, RAB7B, LRFN5, ARHGDIB, CHDH, PHB1, PCYOX1L, PTTG1IP, RO60, MRGPRF, SPECC1, SPANXN3, C17orf58, BHLHA15, NPIPB9, ANXA13, PFKM, CREB3L4, DHRS4, SUMO2, AKNAD1, SNRNP25, MORC1, TUBB3, PSMD6, OR52I1, GUCA1C, CREG2, SETD4, SPART, CIAO3, PTK2, OOSP2, GTF2B, DDX52, FLNB, SLC4A11, SYNPR, BAX, CPAP, NDUFA8, GPR18, PANX1, CDH20, OSBPL11, PYCR2, ROMO1, CDS1, CHRM1, SOX2, FBRSL1, RPL36A-HNRNPH2, CENPC, PLBD1, TAF4B, ASCC3, APOL3, SRSF10, C10orf53, ABCG8, SERPIND1, MCF2L, LGI3, DDX39B, DEFB105B, TMTC2, IMPDH1, CRTAP, POLR3A, RTL9, TMEM140, VCL, CATIP, POLR3E, NDUFS1, GTF3C6, SERPINA5, NSG1, GYS2, LYPLA1, LZTS2, STPG3, RANBP3, SLC8A3, NRBP2, ANKRD1, HPCAL4, NLGN3, HSPB2, VIRMA, MR1, EVC2, MIGA1, CDC25A, PCMTD2, CAPNS2, FNDC9, DSG1, USP17L25, RASL11B, ARSH, ATP5MGL, YTHDC2, PDCL3, C9orf72, AMN1, TUBAL3, FBN3, ABHD3, WDR43, TLE4, GMFG, FERRY3, ZNF101, GOLGA6L1, MYCBP2, HOXB13, NBPF11, OLFML1, ZDHHC12, CYP2J2, CLEC4F, CLDN10, WDR27, KCNN1, CTPS1, OR2M7, SLC16A14, ERC1, NUP210, EPX, RAD51B, SLC25A29, FGA, DYNC1I1, MDGA1, AVPR2, QTRT1, PPP2R2D, IVNS1ABP, LBP, CMPK2, DNPH1, CORO1A, ALX3, ZBTB46, GLT6D1, OR5K4, FLT4, SLC26A8, MAGEA4, STAB2, FAM91A1, TSPO2, NAPSA, P2RX5, ZNF852, TSGA10, SF3B1, DGCR6L, LELP1, KRTAP3-2, USP17L18, TAAR9, KLHL41, BTBD7, TMEM119, RARB, TEX47, TPI1, TMEM167B, KLHDC9, KCNE1, SCARF1, HLA-E, TBC1D17, NTRK2, USP17L19, ARRDC1, LIAS, UBE2G1, KRAS, COPS7B, OR2A42
